Paper: PMC11208965
Gene lists read by software from the paper's tables and supplementary files (Rummagene). Names were converted to human gene symbols, whatever the organism studied; row order is not kept.

Column: rccm.202307-1236OC.nxml-Table_1-Gene
Genes (8): F2 ABO F11 MYH7B HLA-DRA TSPAN15 FGG SLC44A2
